Gene lists read by software from the paper's tables and supplementary files (Rummagene). Names were converted to human gene symbols, whatever the organism studied; row order is not kept.

Genes (24): IL6, TGFB1, HIF1A, PTGS2, CCNE1, PLAU, CXCR4, TNF, C3, STAT3, TP53, HSPA5, VEGFA, ESR1, CASP3, GSK3B, STAT1, JUN, JAK2, PTEN, CASP8, NFE2L2, RELA, CDKN1A
Column: medi-101-e31941.pdf-3-Unnamed_1

Paper: PMC9726356
